Source: Rummagene, which extracts columns of genes from supplementary tables. Genes are given as human symbols even where the study used another organism, and not in the table's order.

Genes (8): SMAD4, ERBB2, CDK6, KRAS, CDKN2A, MYC, CCND3, AKT2
Column: PATH-266-421.nxml-Table_2-Unnamed_6

Paper: PMC12256392
